Paper: PMC9155985
Source: Rummagene, which extracts columns of genes from supplementary tables. Genes are given as human symbols even where the study used another organism, and not in the table's order.

Column: mmc3.xlsx-Tables-Unnamed_11; mmc3.xlsx-Tables-Unnamed_21; mmc3.xlsx-Tables-Unnamed_31
Genes (38): CCL5 CRP HAVCR2 CCL22 CD86 CCL20 CXCL10 SELPLG IL3 CD163 CCL4 CXCL1 IL15 TREM1 CD274 TNF CCL19 EGF SERPINE1 TNFSF10 IL5 SELP PDCD1LG2 CCL3 IL6 IL13 SFTPD CXCL2 VEGFA IL17A IL7 IL18 IL10 IL2 CD27 CCL2 IL4 CCL11
